Paper: PMC10119407
Gene lists read by software from the paper's tables and supplementary files (Rummagene). Names were converted to human gene symbols, whatever the organism studied; row order is not kept.

Column: Table2.xlsx-Sheet1-gene
Caption: Click here for additional data file
Genes (31): ZNF560, E2F7, DEPDC1, NR5A2, CDCA2, SKOR2, HOXD9, KIF18A, PCSK9, MYOD1, OR4N2, SIX1, E2F2, AQP7, EVX1, CIBAR2, APOBEC3B, AURKB, HOXA13, GFI1B, CCNB2, MC5R, UBE2C, ADAMDEC1, E2F8, SLC14A2, IQGAP3, CENPA, HAS2, NCAPG, OTOG

Column: Table1.xlsx-Sheet1-TCGA_vs_GTEx_and_CGGA_vs_GTEx
Caption: Click here for additional data file
Genes (148): CD1C, CDC45, POU5F1B, NR5A2, EPCIP, CKM, TMSB15A, TMC2, ANGPTL7, TOP2A, ANKRD30B, ADAMDEC1, GTSE1, FPR3, MYOD1, RRM2, SYNDIG1L, E2F8, ASIP, HOXD9, TTK, KIF18A, SIX1, ESCO2, IQGAP3, HOXD8, OIP5, RFPL2, HJURP, CENPA, AURKB, SLCO5A1, MKI67, FBN2, DTL, TNN, MC5R, CDC25C, SLC14A2, EVX1, LCN8, KIF20A, FAM111B, KIF18B, SLC22A31, MYBL2, SKOR2, BUB1, MXRA5, SLC24A5, KIF12, KRT31, ADAMTS6, ADAMTS20, NDC80, MELK, CIBAR2, FAT2, CPXM1, UHRF1, GPRIN2, OTOG, SLC35F4, MCM10, APOBEC3B, KIF14, UBE2C, TRIM72, SLC26A8, FAM180A, HOXA13, GPR82, PAX1, CHAD, HMX1, CD5L, ATP4A, CDCA2, NEIL3, ESPL1, CHRNA9, ASF1B, BIRC5, BPIFB2, NCAPG, TAC4, VTCN1, DEPDC1, OR4N2, ADAMTS15, RORC, GSC, PPEF2, CCNB2, KIF4A, LMAN1L, GOLGA6L2, CKAP2L, ZNF560, LEFTY2, GRM4, CRTAM, AQP7, GSX1, GCSAML, CARTPT, CD207, TLX1, TSTD3P, PBK, SSTR5, E2F2, E2F7, ASPM, CEP55, CLEC4F, CCL3, TBC1D3, NEUROD4, PGC, NLRP4, F2R, CCL18, GFI1B, TPO, LHX3, FAM153A, CNBD2, MEX3A, CD180, PTCRA, C1QL4, RESP18, HAS2, SKA3, CNGA3, LGALS2, TBC1D3F, SIX3, IL33R, SCNN1G, XKR5, HTR3A, DLGAP5, SLC28A1, MMP7, PCSK9, LRRC8E
